Paper: PMC13451965 (part 1 of 2)
Gene lists read by software from the paper's tables and supplementary files (Rummagene). Names were converted to human gene symbols, whatever the organism studied; row order is not kept.

Column: JCSM-17-e70359-s003.xlsx-DESEQ2_output_Table_S6-Gene
Genes (2094): SDHAF4, NOP58, IMPDH2, PPM1L, SPDYE3, PFDN1, EOGT, TMEM63B, ECHDC2, R3HDM4, SMO, CD36, AUTS2, GCLM, TATDN3, USP30, NR4A3, ZNF460, YIPF7, SNAI1, DDX56, REEP1, SLC25A44, COBL, MYH16, IFIT1, SELENOI, GSDMC, TANGO2, GFPT1, FADS3, CFAP44, LFNG, FAM222A, WDR36, TRIM27, REEP2, E2F4, TOMM40, FANCM, PGPEP1, TOR3A, TSLIG3A, PITPNM1, SLC25A28, AGT, PTPRG, MTG2, FAM217B, KLHL18, ALPL, NOG, THSD4, NPM1, UNC5C, FRMD6, FKBP5, QPRT, PTBP3, CUL4B, SCN2B, MYO19, SUGCT, SFRP2, AXIN1, VWA2, NAV3, SLC40A1, ESRRB, FAM222B, FOXJ2, RNF146, WSCD1, KCNT2, MUSK, SDAD1, LYPLAL1, PHRF1, EDEM3, LIMK1, DENND4A, KY, RDH5, MUC21, SAA2, ATOH8, CRABP2, FBXL8, ZNF704, ADGRG6, CCDC141, NUP188, RNF150, METTL5, RAB15, CLPTM1L, LAMTOR2, TIPARP, IRAK1, TTF2, EPHA3, CRYZ, KLHL30, ZNF441, RERGL, LTBP2, XPO5, TCP1, NXPH3, COG5, SLC22A17, DDX39A, GLIS3, RAB11FIP5, KCNJ5, PTPRD, FADS1, CPEB4, PRNP, RPRD1B, SLC38A4, DHX32, PSIP1, DMWD, GALNT2, LAPTM4B, GNG7, ZNF519, COL13A1, MPRIP, SLC8A3, SEMA3B, CCDC194, SLC38A1, MED16, KLF10, ACACA, MMS22L, DTX3L, AIG1, ALDH9A1, SUPT16H, DUSP23, KCNN3, CMC1, ITGA8, PYGO2, NFIA, PUS10, PABPC1, CDK7, ZNF202, KSR1, STRAP, NUP88, PPP2R3A, ABLIM2, ABHD18, NDUFB6, PPP1R18, C4orf33, PTPN23, MFAP5, SPC24, TBL3, CTDP1, TRIM72, FNDC3A, RAB26, AFF3, CEBPZ, USP31, WNT5A, BCAS3, SHCBP1, OTUD7B, ATP6V0A1, NUDT6, FCGRT, HLF, PSME4, ISOC1, TM7SF3, LITAF, CCR7, IL33R, MTHFD2, ALCAM, ADAM22, EIF3A, PWP2, AK2, SEC24A, IGSF3, DDIT3, CDH16, PTGS1, SLC5A6, HDAC9, AMIGO2, RCSD1, LGALS3BP, FOXK1, MT1M, RTN4IP1, SLC23A2, LRRC30, F2RL3, PTPN1, LILRB5, ATF3, PDGFD, TXLNB, RTTN, EEF1D, CARS1, AP5B1, CUTC, CTSG, BZW1, VSIG10, INMT, NME2, FRAT2, MGAM, HELZ, FBN1, UTP6, NANS, NTN3, RASD1, KLHL27, GRAMD4, ANXA11, TRNAU1AP, ANXA2, RNF115, ZNF138, PLA2G15, HGSNAT, BSN, H2AX, CARM1, MAGED1, NABP1, CCDC112, CNKSR2, ATP8A2, ENTPD3, SCRN3, GALNS, ADA2, SF3B3, TMEM81, ANKRD17, MGRN1, LETM1, SPPL2A, ABCC5, TAP1, ASRGL1, HEATR1, MON1B, BAHD1, FSD2, MRAS, TMEM43, SLC7A1, CCDC152, ZNF646, MANBA, HM13, DRC11L, JMJD6, DNA2, CUL1, ABCD3, CD1D, CD83, KLHL8, UBAP1, PA2G4, NARF, FCGR2B, DZIP3, PRMT5, ANKRD1, TBC1D15, TOGARAM2, EXTL1, PLA2G2A, GTF2H5, SHLD2, PRRG3, EMB, ZBTB2, MTMR4, TREM1, MT1A, MIDN, ASF1A, PRDM15, MPP7, UBE2T, PDE1A, FBRS, SLC16A6, KPNA2, HIC1, DUSP22, HAAO, SMARCA4, BDH1, MYH7B, SEMA6D, ZRANB1, LRRTM4, ZNF485, TRIM35, SOD2, LIMK2, CXCL12, TRIM8, POMT2, KLHL31, YTHDF2, VDAC3, TYW2, IFITM10, TNRC6C, ANK1, IFNGR1, ARMCX1, ZNF780B, PTGDS, PIGW, RABIF, SIK1, DOCK5, HMGB3, MAP3K14, NPTX2, SGSM1, PRH2, PARM1, HIRA, CLCN1, TOR1AIP2, MMP17, MAK16, TSR1, PDE11A, PSME3, DEF8, INTS10, DOHH, ILF2, TLCD4, RMC1, PREX2, SELENOO, GPR61, PNMA8A, MAN1C1, PEX3, EPB41L1, COL4A2, HK3, HIKESHI, FLOT1, NHLRC3, CCDC86, PLAT, CTNNA2, PLEKHH2, RHOU, POLR1F, AP3B2, PIM3, PNPLA8, HBA1, SS18L1, H1-0, CYREN, ATP13A5, RELA, UBTD1, GPRASP1, AGL, PPWD1, C10orf71, ZSCAN26, ZBTB7B, SLC3A2, NLN, SAFB2, BLOC1S2, DHRS7, ALG3, ZNF598, CHI3L1, RRN3, PXMP4, FRAS1, SOBP, STEAP3, KCNG2, ADAM28, ADD3, NAT9, CEACAM19, RGN, UBXN11, TNKS2, PFDN2, AHCYL1, ZDHHC14, MYL12A, EI24, PDGFRL, SLC11A1, SLC16A10, SYNGR2, RRM2B, OSGEPL1, ABHD17B, PHF23, MACROH2A1, ZMYM4, SLC9A6, SRPRB, DIS3L, GATD1, FER, CORO6, MMP9, EIF2S1, SRGN, TNFSF10, POLR1G, COX4I2, NBEAL1, KHNYN, F10, SAFB, CHD7, HBA2, TUBA1B, SLC16A3, WDR82, TRAPPC10, EIF4A2, PLIN2, EIF4A1, HPS6, NTN4, TRIT1, ROBO3, NOLC1, MS4A4E, DCAF12, USP38, BCAR1, DENND11, NIPSNAP1, ZFP28, CD2BP2, SERPINE1, RREB1, MAPK9, ADAMTSL2, RPSA, DDN, TXNDC11, SCN1B, CHMP1B, TMEM47, DYRK2, POGZ, RCC1, CCDC180, HLTF, ZNF276, DHX58, TPO, CATSPERG, BPHL, POLG, ENPP5, LIFR, MT2A, TNIK, SMPX, QSOX2, LGALS4, DIXDC1, MMP25, SORT1, MCMBP, MYBBP1A, OTUD5, XPO4, MED22, MRM3, PRDX6, GLIPR1L2, NPIPB2, MAFF, NACC2, MPC1, TCEAL8, ETFBKMT, COQ10A, AGO2, EIF5AL1, PI16, SIGLEC9, BAZ2B, CROT, AREL1, CIAPIN1, MSR1, ATAD3B, GPT2, RUNX1, UPF1, FPR1, HNRNPAB, JAK3, TFDP2, EDEM2, JUNB, AQP7, FBXO10, POLR2J2, ABCF3, FBLN1, DDX27, ZC3H7B, AQP4, C3orf52, RPS6KA6, BCKDHB, DAB2IP, ACCS, UIMC1, TMEM181, KIFAP3, RANGAP1, RRP1, NEK11, IST1, RRP1B, SLC9B2, NEK7, COLQ, CAPN15, CEP57, NIP7, LRRC28, SLC7A6OS, SYNJ2BP, EGFR, PPM1K, ARMCX5, MAOB, SYN3, EML3, RNF4, PHC2, CCDC138, CILP, UBALD1, MYO1E, UBR5, SH3BP5, TTLL1, ALDH2, TEX2, THAP10, WIZ, OPHN1, TMEM87A, EIF3B, YY1AP1, SEPSECS, CNOT7, KIAA1755, MAP3K5, DHX37, SLC6A1, MSL1, IFRD2, RBL1, URB2, SMCO1, ITSN1, STX12, ETAA1, WWOX, TMEM106C, IL1R1, FJX1, PCCA, LIMA1, FCMR, RDH14, SDHAF3, ZNF672, PELO, MRPS26, EXOG, CTXN3, TSPYL1, FBLN5, ZBTB43, HMOX1, NKAIN2, IL18R1, POP1, SPOP, SCN7A, FKBP9, SNED1, KLHL21, B4GALT5, SLC22A3, COL10A1, GRPEL1, VRK1, PHAF1, SLC38A3, P3H2, IFT27, LRP10, UBASH3B, AJAP1, HSP90AB1, CMBL, SPDYE2, RBM12, GTPBP1, FOXK2, LRIG1, GALNT11, KCTD2, FAM168B, ZMYM3, PDPN, GAD1, CRTC2, HBB, STK32B, IKBKG, MYOT, TNFRSF1A, NAT10, SH3GL1, VHL, PDE5A, STK17A, SLC25A37, SENP3, CTU2, UBQLN1, RAB35, AK3, PDCD11, C11orf24, COG6, BAZ1A, CHMP4B, PAIP2B, ZNF501, KCNJ16, SNRNP70, CCT5, MID1IP1, IRX3, BTN3A1, NIFK, HIBCH, PLA2G4C, JARID2, METTL22, DNAH3, PSMD8, NGLY1, THOC6, ZDHHC5, CHAC1, EIF2AK2, HLA-DOA, PGPEP1L, POC1A, TEX10, POLR1C, TRIM29, GATAD1, BACH1, SLC43A2, ZNF268, RELT, ANXA3, KIAA0040, NAF1, CELF1, ASB18, PARP11, PRSS23, USP40, PCOLCE, ACSM5, ZNF404, NUFIP2, CD34, CEMIP, AKR1B15, C12orf75, MVP, PPM1G, NMUR2, ADAMTS17, LDLRAD3, HADH, CDC37L1, PRMT3, CDCA7L, SEMA4B, CWC27, DIAPH1, RBM15, CIROZ, PIK3C2B, MVB12B, SDE2, CHST1, HSPB7, WDR55, MAP4K2, EIF4G1, FAXDC2, DDX21, TXN, LRRC52, LIMS3, CSF1R, DHX36, GAPVD1, PCSK4, SLC27A4, DHX33, NOP56, SLC61A1, DUS3L, B4GALT1, TPST2, CTU1, ITM2B, CLSTN1, INPP4B, ZNF483, TSPAN5, CAMK2A, WBP4, ETV6, N4BP2L1, MGAT1, UNC79, EPB41L2, OTUD4, USP22, G3BP1, TP53BP1, MXRA5, SPTB, CFL1, SLC66A2, GOLPH3, ADAMTSL3, ITPKA, OLFML2B, FNDC4, VPS11, STAU1, KPNB1, PPRC1, IL17D, CRLS1, KIAA0408, PFKP, ASIP, HYAL4, TYW1B, ZPR1, HPF1, SLMAP, SPEF2, FBXO45, RNF10, KIF26B, S100A8, UBE2E3, RPS6KL1, PDE1C, ITGB6, ETF1, LMNA, PLEKHA1, TGM2, PRICKLE3, CEP170B, KLHL29, ACOT11, CD164, RUNDC1, VDR, INAFM2, ITGA3, MYOM1, APLF, ZBED4, GGTA1, ADI1, EEPD1, PDE12, QDPR, MAP1LC3B2, CD99L2, ART5, MAPRE1, IL6R, KLF6, XRN2, SNX2, GGN, MBOAT1, CARF, MAML3, CD4, CDK4, SLC36A1, DNAJC18, UBC, MICAL3, P2RY2, BTBD8, SPAG17, DLEU7, CCDC12, CCT6A, TMEM140, RASA3, MRPL1, DNAJC5, MITF, GALNT18, CEBPG, CSKMT, HLA-DMB, SNX19, WDR4, AGRN, TICAM1, THAP8, ZFP36, GADL1, TM4SF18, CCDC102B, NRIP1, MGST3, LRRC41, PUS3, C17orf75, CTTN, TAF5, RSPO3, BAHCC1, PHYKPL, SH3RF3, REV3L, HSPD1, TENT5C, HS3ST5, NR2C2AP, CMKLR2, PAFAH2, ABHD4, GRWD1, ZDHHC18, NUTM2A, ZNF473, DNTTIP2, APOBEC2, TBL1X, HIPK2, GPRC5C, SKAP2, INTS5, POLR1B, EDNRA, TKT, CCT2, MSH2, RIMS4, ZNF233, BCO2, PROX1, MCM2, PTCD2, GSTA4, SRPK1, TANGO6, MCF2L2, RNF113A, FEM1B, CD47, CEP128, DSC2, CKAP2, FSIP2, SLC7A6, FRMD8, INHBB, PGAM5, ATG16L1, PPP1R3A, SIDT1, NADK, BCL2L11, PDZRN4, IMP4, SHB, RBM17, POLR3E, SLC15A4, RAB3A, ASB15, TLN2, RMND1, DPP3, DDAH1, CLASRP, GAS2, DTX4, CDH22, DBP, ANKRD10, KBTBD13, TIGAR, P4HA2, NOL12, RBBP5, CTSH, ISG20L2, UTP4, IL1R2, CFAP157, LIPT2, TRIM63, SLC25A39, ZNF532, DNASE2, ZNF426, GID4, HEPH, TM2D3, ADAMTSL5, PHACTR4, LRP8, RNF170, LRSAM1, WLS, ADPRHL1, APOLD1, SSRP1, PLXNA2, PHEX, IL18, TUBA1C, LDLRAD4, SERPINA3, RCN1, ACE, HARS1, RRS1, SACK1B, PCDH9, QSOX1, SLN, TMEM238, PDSS2, MORC2, TBC1D10B, LENG9, SET, FASN, CYP4V2, NAMPT, MPDZ, RPIA, NSL1, PDE7B, CERK, AMZ2, PLP2, CHPF, WTAP, SCN9A, PXDNL, SRGAP3, ENAM, STRN4, PUM3, BICRAL, TPD52, TWNK, PNKD, PPP3R1, ZBTB20, DDX23, BBS9, UBA7, CLCN7, MRPL14, ZNF669, BTRC, RCN2, SLC22A23, ARL8B, ALKBH2, SRXN1, CHMP7, PPAT, KCNJ11, MICALL2, RAB9B, MICU3, MICA, ERI2, ASAH1, PLAGL1, PCYOX1, PANK1, IL13RA1, MEI4, EXOC6, CLP1, FREM1, TNXB, TMC1, SELENBP1, ANKRD46, PLPPR4, FAM131B, B3GNT5, ECPAS, CASKIN2, HNRNPA1, PPIA, PAPLN, COL4A1, YWHAH, SEPHS2, CNIH2, LRRC9, CSNK1A1, GDF10, MLLT6, EIF1AD, LMOD1, SYNE1, VPS41, ABHD10, OGFOD1, ANOS1, MICAL2, POLRMT, FASTKD4, PODN, GAK, NOL10, CTH, TFE3, SPEN, CNPPD1, SCFD2, IPO7, COX15, ANO6, TRAF7, ABTB3, PYDC1, RTN4, FBXO40, CHERP, NR3C2, NUTM2D, PSME1, PLEKHM1, GFM2, PSMG2, CREG1, LRRTM3, UTP15, POM121C, GADD45B, ATP5IF1, PES1, CDK15, ASB4, TMEM237, SIX1, SSH1, MPZL2, EIF2B4, ATP2B2, TMCC3, COL1A2, ASB11, TCAIM, CFAP69, USB1, RRP9, DKC1, ODC1, HMCN1, OVCH2, XKR4, GAB1, NPAS2, RNASEL, CCN5, ALDH1A2, WFIKKN2, SIGLEC1, DNAJC8, VMP1, MAB21L1, PEX1, ALPK2, DDTL, TRIM22, NREP, RIOX2, PPP1R14B, NRK, USP42, SORCS2, MXRA8, RBM19, PVR, NINL, UTP20, NKD1, SSH2, STS, PDLIM2, APOBEC3A, YRDC, LAMA4, DPYSL3, ZMIZ1, FCN3, ANKMY2, IP6K3, TAF1D, ZNFX1, CHPF2, ADGRG3, COPG2, ADAM23, CHST9, STK32A, RAB27A, ASIC1, IWS1, SAMD1, ZMAT1, ZC2HC1A, AEN, MSL2, CSF3R, BEST3, MRTO4, GAREM2, LANCL1, IRF2BPL, FNDC1, ITFG1, ASB14, TSC22D2, ZNF622, SURF4, ITIH5, SUN2, TARBP1, ECM1, CREB5, DNAI1, HPGD, SLC25A5, ARHGAP18, PAM16, DKK3, KDM4B, ZNF618, GRTP1, RPF2, LRRC14B, BCL2L2, SMIM8, NMT1, MYC, EFHC1, POLR3D, SBK1, COQ3, PARP10, MLXIPL, MAPK10, SFRP4, ATP8A1, RALGAPA2, CDK19, PRR16, FARSA, KCNN2, GPRIN3, LRRC8B, SSC5D, TAF4B, PRPF4, IFT25, CAPN6, EFR3B, SNN, RCBTB2, CXXC5, PER3, NUDCD1, BIN3, MMP3, SAV1, COPS4, KLC1, DOK5, DCK, SEMA6B, NPHP1, CEBPD, DNAJC13, PGR, GIT1, EIF4A3, SOCS7, NUCLEOLIN, ZNF117, HPN, MAGOHB, SEMA3C, PPARA, ESR1, MIOS, LRRC39, MARCKS, ARPP21, SLC2A3, HNRNPLL, MTF1, DCAF4, WHAMM, PFAS, CYBC1, UNC13D, FURIN, BYSL, RTL6, MOK, GALT, CLUH, PDZRN3, POLR2J3, CDC50B, IRAK1BP1, CCAR2, STRN3, PKNOX2, ITM2C, PPP1R1C, RAN, UBALD2, RHOG, CES4A, MT1X, CRIM1, FBXO48, SEC22B, WDR74, MAMDC2, PAICS, FBL, IQSEC2, CPED1, PCM1, CALCRL, CBX3, ZNF606, AMPD2, SLC22A4, KDM5C, BAG3, SPDYE6, GNL2, SLC39A14, SMG5, ANKRD26, ATP1A1, SULT1A4, COQ7, NLE1, ANKRD27, DGKD, PDGFA, PRPF19, PRDM2, ZNF662, SUOX, DDX3X, ACVR1B, SRRT, CDC42SE1, NTM, DNHD1, NACA, NFIB, TXLNA, ZNF445, IQSEC1, KLHDC1, DHX30, TRMT6, TEPSIN, PPM1H, NOP16, CNOT12, HYOU1, NHEJ1, P2RY8, FTSJ3, EDNRB, CEBPB, ACSL1, WTIP, ZBTB7A, ABHD17C, ZNF558, TNFRSF10A, AAK1, ISLR, P4HA1, MSS51, MNS1, ZDHHC9, PUS7, SLC12A2, KCNAB2, SCAI, DLGAP4, WDR5, C1QTNF3, NPC1, ITGA10, KLF12, HSDL1, ANGPT1, COA7, PKD1L2, SAMD9L, SCN3B, NELFA, LBP, ACTR10, FAM177A1, CPVL, TMEM248, GNA13, CAT, BICD2, PPP2CB, CSPG4, KHDC4, LGI1, PRR12, C11orf96, THBD, PPIF, CCNG2, PPA1, MMAA, ZNF843, ARRDC2, TAF5L, NEK1, LRFN3, MUCL3, PTPRQ, KCNJ15, TOR1A, MYL9, FZD7, MYOZ3, NFX1, YTHDF1, FANCE, ASXL1, RBM8A, TIPIN, PSMD11, POMGNT2, BMS1, CDK2, ICMT, OLFML3, WBP1L, UHMK1, GCN1, SLCO4A1, BOLL, ABHD2, TASOR2, BAX, MADD, TRDN, GAS6, OMA1, RHNO1, CYB5R2, ZNF808, BCOR, ITM2A, NRXN1, IQCN, TMEM263, SENP7, AKT1, FGF14, SHISA2, PLD1, POLR1A, ABCE1, SLC41A3, U2AF2, GUCD1, TRIM50, ASPA, PIGN, HPGDS, TSPOAP1, SMIM19, TMEM132B, SLC30A2, ABCF2, TRPC4AP, TXNRD1, PUS1, APBA1, TVP23C, PALD1, ANKRD44, GFOD1, FANCL, GPR135, MTA2, IDH3A, CETN3, DUSP29, FAM111A, MFAP4, ACAD10, RAMP1, RNASE1, PGS1, SLC1A7, ARHGAP39, GK5, SLC7A5, SUSD6, ZMYM1, IGHMBP2, CWC15, OTUD7A, AUH, FLOT2, DLG5, ELL2, WASHC5, DNM1, UBAP2L, ERO1A, SPX, FLRT3, MLXIP, YIPF1, ZGRF1, HSPA2, BLTP1, BOP1, CERCAM, COLEC12, DDX60, DSTYK, EIF2B5, GLUL, SLC17A9, MLYCD, NXF1, UTP3, BCHE, FANCC, EPDR1, RIOK1, ACOX2, EXOC6B, EEF1AKMT4, NME1, APBB2, ATP6V1E2, ITSN2, ADGRE2, MEFV, SGCD, BLOC1S1, MCM4, FOSL2, PLAA, SIX2, MAP3K7CL, CUBN, SMIM12, PDE4B, SESN1, IRAK2, PLCB1, ALDH6A1, FOXS1, TMEM184B, ANKRD29, NSUN4, RARB, CPD, RRP7A, TTC19, PPP3CB, NAALADL2, PKHD1L1, CTSF, TAL2, KLC4, ARMC8, MYOC, NOM1, MPHOSPH10, FTSJ1, MGST2, SH3BGRL, PPP1R3C, FBXO3, PFKFB3, TMEM131L, KREMEN1, ALDH1A1, SMARCC1, NCOA5, RRP12, CCSAP, STAMBPL1, EDC4, ARF6, ATP1B4, RUNX1T1, PLN, SERPINB1, PLIN3, PGAP2, TCF7L2, CXCR1, NUP98, PAK2, XIRP1, MFSD12, TESPA1, METTL1, GPAT4, PIK3R3, NUDT16, MAMLD1, STN1, PHKA2, GCC1, USP46, DZIP1, INTU, GLA, ZNF10, SORCS1, CHRND, UQCC5, GNL3, LRRC59, BMF, RSL1D1, SH3RF1, PGAP1, DNAAF9, HBEGF, NNMT, MFAP3L, NNAT, KPNA6, ZNF146, NQO2, CD55, NPNT, SPDYE2B, PTPN4, TOLLIP, RASSF5, DPH2, TGIF1, RCAN2, PANX1, PRKAR1A, TOB1, BCL2L1, HECW2, ABR, NOL6, AMPD3, ZC3H12A, TNFAIP1, RXRA, KIAA1328, DDX5, GRB14, SPECC1L, JPT2, CSNK1D, CLDN5, ANKRD2, ALDH5A1, KCNV2, MTTP, SELENON, COLGALT2, DHRS12, PLEKHA4, MCTS1, PRKACB, TSEN54, URB1, ERRFI1, SLC25A30, HUNK, RAD17, DEDD, LRRN4, CXCL14, S100A9, MDFIC, SLC11A2, UNC13C, AKR1B10, PRELID2, CACYBP, TXN2, GLCE, SURF6, SMOC2, HNRNPF, CENPC, OSMR, DDX42, FARP2, SLC7A8, ARHGDIA, SLC12A6, SYTL2, ABCA8, LRG1, HK2, CASP9, SMTNL2, NKX3-1, CASP10, AKAP6, ATF4, PINX1, APMAP, CDK5R1, DENND2A, RPS17, XIRP2, USP32, TTC3, BOC, WDR43, MRPL43, C14orf39, FAM20C, ZNRF1, AP3M1, TRMT61A, ATXN7L3B, SLFN5, AFG2B, RASGRP3, CLASP2, PCSK1, CASP3, ACTC1, EML1, KLHDC3, CXCL2, NOVA1, RGS3, NKD2, REXO1, HNRNPH2, AMMECR1L, MPDU1, UPP1, HHATL, SMC1A, GADD45A, OLFM1, LMOD2, LMBRD1, HCN1, SEC61A1, ZNF783, NT5DC1, LINGO4, UBIAD1, TBC1D7, STT3B, CPA3, ANKRD13B, CDV3, SLC22A5, ATP13A3, GPR4, CCDC137, NUP214, ERN1, ADAMTS4, LDAF1, UBE2G2, OTUD1, MAGI2, CAMSAP1, RPSA2, BCL3, THAP6, FRK, PDPK1, CEP78, NKTR, DENND1B, RANBP1, HJV, ARID5B, NOP14, FBLN2, SULT1A1, CYP46A1, RABGGTB, FAT3, RBM6, WDR46, BEND3, MYOD1, TMEM108, ABCF1, ADCY1, ELOA, PMM2, NRBF2, PAMR1, CCDC146, PITX1, ZNF785, ARK2C, POR, USP48, SLC10A3, TRABD, GTPBP4, VWA7, MALRD1, LIMS4, SOCS3, SYT9, NUP85, FXYD6, NMNAT3, EXOSC5, CBFB, CUL2, GTF3C2, TRMT1L, DDX10, PRH1, JAGN1, FYB2, SNX7, CCDC71L, CDK6, SPTY2D1, ULK1, BCL2, ZNF362, A2M, NFKB1, XBP1, APH1B, LUM, ALAS2, ADAM19, LSG1, FILIP1L, PDP1, DYSF, SIAH2, ACSS1, MAFA, NPHP4, FAP, PWWP2B, ZNF839, STK24, IMPA2, AZIN2, JAK2, MMRN1, GLRX, ATXN1, VCPIP1, ZNF334, L2HGDH, PPAN, ZNF677, NCBP2, RXRG, HELLS, WSCD2, RASSF1, YIF1B, ZNF143, ATP6V1H, ELP4, PEF1, VPS37A, DOK3, NOB1, RRAD, RHEB, SLC1A2, AMOTL1, DAXX, SERPINI1, CDKAL1, OLFML1, FASTKD5, HS6ST1, PTPRJ, FHOD3, SUGP2, EXOC4, ENDOD1, SARAF, ZC3H7A, PDE10A, FAM219A, AHCY, NEK10, FOLR2, MPEG1, SLC6A8, COL15A1, RUFY3, PIM1, TRIM62, EGLN1, ICAM1, SCARA5, LRCH4, NPTN, TCEANC, ZNRF3, CTSD, RHBDF2, CYS1, FGR, GNA12, UBE2QL1, CTPS1, BRD4, WDR3, ACTR1A, RBFOX2, PPP1R16A, PRCC, DIMT1, RASL12, LARP1, CEMIP2, CCDC34, MAGI1, CPEB3, NTF3, P2RY1, RNPS1, MIS18BP1, FBXO32, GPNMB, C1orf198, MT1G, SLC45A3, DDR1, USP7, MRTFA, RASSF9, QSER1, LIMS1, PPFIBP2, KDM4C, KPNA5, TMEM98, GOLGA2, FAAP100, CLEC3B, USP10, ZYX, TNIP2, FTL, TIGIT, PNO1, SBNO2, C2orf92, ADAM33, TOR1B, EIF5A, FLRT2, ADGRE5, TRIM2, SMARCA2, LIPG, SERPINF2, COL21A1, CADM1, RPGR, ATP1B3, GATAD2A, TASOR, SLPI, LDB3, TPGS2, IP6K2, HNRNPA1L3, RARA, HSD17B4, E2F3, IL11RA, GNL3L, ASB6, TUBGCP6, VGLL4, KRCC1, FOXRED2, SAA1, TTC13, PTPRM, TUBB4B, ERFE, RAB3IP, CHAF1B, CPQ, UFD1, ENTR1, DCAF13, COL8A1, ADGRA2, GRAMD1A, PAM, HLA-DRA, CTSO, PCSK6, TRMT1, HACD1, NCALD, RET, KHDRBS3, TEAD4, SLC20A1, RCAN1, BTBD9, KCNJ2, USP9Y, ENO1, KLF9, AMPD1, UCK2, FBXL6, NEDD1, CCR3, SUPT6H, GAB3, MARS2, ITPKC, MBD5, TEAD3, RPL7L1, DDX53, ZNF384, NSUN2, NFIX, ACLY, ARL15, TSC1, NTHL1, SELENOP, SF1, PNP, PRR13, ABCB4, DMGDH, MEF2C, SMTNL1, TCOF1, RHOBTB1, XPO6, MT1E, UST, CYP2J2, IVNS1ABP, P2RX5, TBC1D25, FDFT1, STAT5A, TAS2R30, FFAR2, RAB11FIP3, PNRC1, HK1, SACK1G, SEC23IP, LRBA, SERPINA1, ATXN7L3, ICE1, HYAL2, GLT8D1, SCO1, HHIPL1, PAK1IP1, STAT3, H1-6, YARS1, GEMIN4, LILRA5, EARS2, SGCG, PNPT1, USP11, NBEA, HES6, AGFG1, CENPL, ARHGAP33, NSF, ALDH7A1, TOP3A, PRELID1, RNF2, NLGN2, RPS6KA2, TMEM182, FGF6, DUSP10, ARFGAP3, PCNT, GATC, BTN3A2
